Paper: PMC11455829
Source: Rummagene, which extracts columns of genes from supplementary tables. Genes are given as human symbols even where the study used another organism, and not in the table's order.

Column: 40268_2024_484_MOESM1_ESM.docx-1-Analyte; 40268_2024_484_MOESM1_ESM.docx-4-Analyte; 40268_2024_484_MOESM1_ESM.docx-8-Analyte
Genes (5): CAD, IGFBP7, PLXNA2, TYR, TYRP1

Column: 40268_2024_484_MOESM1_ESM.docx-10-Trace_amine; 40268_2024_484_MOESM1_ESM.docx-11-Trace_amine
Genes (6): CAD, HOXD13, IGFBP7, PLXNA2, TYR, TYRP1
